Gene lists read by software from the paper's tables and supplementary files (Rummagene). Names were converted to human gene symbols, whatever the organism studied; row order is not kept.

Genes (18): AKR1C3, MAP1A, ITM2A, GNA15, MZB1, DDAH2, ADGRG1, ITM2C, TCF4, LY6E, CD82, SSBP2, CD164, ANGPT1, SEPTIN6, GUCY1A1, EGFL7, TSC22D1
Column: 41467_2023_36969_MOESM10_ESM.xlsx-SurvivalAnalysis-Analysis_of_microarray_datasets_n_767_GSE12417_GSE37642
Caption: To further confirm that the 12**6**  Supplementary Data 6

Genes (12): TCF4, CD82, CD164, MSI2, ITM2A, ANGPT1, ITM2C, LY6E, SSBP2, DDAH2, CNST, AKR1C3
Column: 41467_2023_36969_MOESM10_ESM.xlsx-SurvivalAnalysis-Analysis_of_dataset_TCGA_n_161
Caption: To further confirm that the 12**6**  Supplementary Data 6

Genes (144): MCM3, RNASE2, EGFL7, GRN, SAT1, ARPC5, S100A4, AP1S2, MYL12A, DUSP6, LMO4, MCM4, S100A6, EEF1B2, MCM7, TASL, PLCG2, PTTG1, CTSG, PTPRC, UCP2, SAMHD1, FCER1G, BASP1, H1-4, DLGAP5, MYC, TUBA1C, CENPE, LTB, GSN, GINS2, ID2, LYZ, PDCD4, MZB1, CST7, UBE2C, SMIM24, FABP5, NASP, TUBA1A, HLA-DMA, ACTR2, ACSM3, JUN, HELLS, CENPF, DUSP1, TYROBP, HLA-DRB5, ARL6IP1, H1-5, KLF6, PTPRE, CSF2RB, LTC4S, BTG2, PLD4, H2AC20, C1orf162, CKS2, MCM5, GATA2, CD74, FOSB, CXCR4, NUSAP1, FCER1A, TUBB, H3-3B, SRGN, CD84, TLN1, TPX2, ALDH2, NME1, SLC40A1, BTG1, RNASE3, HMMR, FOS, TXNIP, DUT, BIRC5, H4C3, RGS18, NCF1, H2AC6, TMSB10, IER2, MKI67, IGLL1, CSTA, ELANE, CD53, IGFBP2, PPA1, CDT1, LGALS1, H1-2, SCPEP1, NFKBIA, PNRC1, CTSZ, UNG, PRKAR2B, UBE2S, JUNB, EMP3, MCM6, ACTB, PLEK, ASPM, HLA-DRA, CDCA7, CST3, MGST1, TMSB4X, GLIPR1, VIM, HLA-DQB1, LCP1, PSTPIP2, TOP2A, CTSH, CA2, KPNA2, IQGAP1, CCNB1, FTH1, AHNAK, ALOX5AP, NAP1L1, AZU1, IRF2BP2, TUBB4B, CFD, HERPUD1, MYL6, ATP5F1E, ISG15, S100A11, MSH6
Column: 41467_2023_36969_MOESM9_ESM.xlsx-0-gene
Caption: treatment (n = 4 AML, 3–7 mice per condition, n = 96,931 cells) (Fig. **5**)  Supplementary Data 5

Genes (307): CENPF, CHEK1, LST1, TUBA1B, ARL6IP1, CCNA2, RFLNB, CKS2, LTB, SAMHD1, DTYMK, SRSF7, CKAP2, NCOA4, DUT, CDT1, H2AC12, BRCA2, IDH2, CHAF1A, CD99, MKI67, SMC2, DBI, FEN1, CD37, HNRNPD, CALM3, AP2S1, NCAPG, RFC4, H1-4, TYMS, YBX1, C12orf75, TASL, SGO2, CENPU, MYL6, PPM1G, ID2, DNMT1, TAGLN2, AZU1, BRCA1, CDK1, PFN1, GUCY1A1, GGH, CTSG, KNL1, ANGPT1, LSM5, ZEB2, HOMER3, CD84, HMGB3, TMEM273, H4C3, CDCA5, NUSAP1, PGP, RNASE2, CDKN3, TUBB, HLA-DRB1, UBE2S, MCM10, NUCKS1, BASP1, H2AZ2, BRI3BP, TOP2A, COTL1, C1orf162, AAK1, DEK, SNRPG, FCER1G, E2F8, GTSE1, CAT, ELANE, HMGN2, NCAPD2, GSTP1, NUCB2, LSM3, ALOX5AP, HOPX, SNRPB, NUF2, UNG, PDIA6, HELLS, JPT1, SMIM24, MAD2L1, CDCA3, SNRPD1, P4HB, BTG1, PTTG1, MND1, YWHAH, BST2, CD74, CD164, IGLL1, EMP3, EGFL7, CDCA7, ZWINT, ANP32E, MPG, PTMA, CD69, ASF1B, CLSPN, CST3, H1-5, STMN1, TMPO, SCN9A, ACSM3, HIRIP3, C21orf58, LYST, NABP1, HLA-DRB5, KIF20B, TNFRSF4, LYZ, HMGN1, LSM4, KIF15, AURKB, HLA-DQB1, FCER1A, FABP5, CFD, SPINK2, HNRNPA2B1, CLEC12A, NASP, DUSP6, HLA-DPA1, CENPH, XRCC2, MCM5, PDIA3, NRIP1, CBX5, TNFRSF18, PSIP1, CSTA, CD34, CPVL, CPA3, AKR1C3, GRN, ORC6, OAZ1, HMMR, CENPK, DTL, CLEC11A, ACTB, HCST, LGALS1, IL18, CFL1, TPT1, APLP2, CENPE, H2AZ1, ANP32B, PCLAF, UHRF1, FANCI, SLC40A1, RAB32, RPA3, CKS1B, SRSF2, IRF2BP2, FAM111A, HLA-DPB1, HMGB1, HLA-DRA, CTNNAL1, TMEM106C, PCNA, MZB1, TSC22D1, SRSF3, DNAJC9, CTSZ, MEF2C, CENPW, SRGN, CSF2RB, H2AC11, PDZD8, NSD2, H1-2, HSP90AA1, TUBB4B, NCF1, RNASEH2C, JCHAIN, FDPS, ACTN1, UBE2T, GCSAML, COX8A, EIF3E, MCM4, GATA2, ALYREF, UBE2C, GINS2, CALR, PRKAR2B, IQGAP1, ATAD5, ASPM, S100A6, ATAD2, H2AC20, TENT5A, CALM2, CA2, MCM3, SIVA1, TNFAIP8, EIF1B, KIF2C, LMNB1, TUBA1C, H2AX, SMC1A, GNPTAB, PRDX1, PLEK, PPIB, RPN2, MCM2, CCNB2, USP1, GMNN, SOCS2, FLNA, GLIPR1, KIF11, ARPC5, NPR3, RAD51AP1, SNRNP25, DLGAP5, NAA38, RNASE3, DHFR, MPO, MCM7, CTSC, CENPM, IFI16, TMSB10, TK1, S100Z, PRKDC, MYB, MIS18BP1, DDX39A, CCNB1, VIM, BIRC5, TMSB4X, CD52, S100A11, HNRNPA3, RANBP1, LMO4, KPNA2, CXXC5, CXCR4, ESCO2, MT2A, RAD21, ARL6IP5, ANAPC11, RRM2, RRM1, TPI1, HMGB2, RPS2, MCM6, CAPG, TPX2, PSMC3, NACA, MYBL2, RAN, HNRNPR, PTBP1, PRTN3
Column: 41467_2023_36969_MOESM9_ESM.xlsx-1-gene
Caption: treatment (n = 4 AML, 3–7 mice per condition, n = 96,931 cells) (Fig. **5**)  Supplementary Data 5

Genes (246): FOS, H1-5, NCAPG2, MFGE8, TPX2, FBXO5, USP1, CDCA5, PCLAF, LTC4S, CEP78, HMGA1, H1-10, BRCA2, TMEM106C, MXD4, CTCF, H1-3, RNASET2, COX8A, LGALS1, MXD3, C21orf58, TTF2, RFC4, SMC1A, TASL, CST3, PDCD4, E2F8, CDCA3, S100A4, CCDC167, HLA-DRB1, H2AC11, IFITM2, PRTN3, CENPW, SKA3, TK1, DUT, BTG1, ZWINT, H2AC20, ATP5F1E, H3C2, BRIP1, HLA-DPB1, TOP2A, CENPU, NSD2, POLQ, KLF6, H2AC16, PTPRE, RPS26, HMGN2, BASP1, PCNA, PSIP1, KIF15, TSPO, SPC25, NCAPD3, CEP152, TUBA1A, CTSH, TACC3, H4C3, FEN1, CENPM, SAMHD1, ELANE, IDH2, AURKB, CTSZ, FUS, ATAD5, DDB2, PHGDH, CENPK, CD74, RRM1, GMNN, PSTPIP2, FCER1G, ITM2A, HMGB2, FAM111A, H1-4, TUBB, FTL, TCF19, CDK1, TMSB10, PPP1R14B, SOX4, H2AZ2, HLA-DPA1, NASP, RGS18, SPINK2, MNS1, DYNC2I2, FYB1, ANP32B, DIAPH3, MCM4, CSF2RB, NUCKS1, SAC3D1, CA2, NDC80, RRM2, H2AX, PLEK, RNF130, PXMP2, LMNB1, TMSB4X, ALYREF, LSM4, AHNAK, CBX5, HMGB1, FOXM1, CARHSP1, CKAP2L, ESCO2, TYROBP, NUDT1, TXNIP, FANCD2, LSM3, NUF2, ORC6, DHFR, JUN, CSTA, GTSE1, KIF2C, CD63, RNASE3, DDX21, MYBL2, CDT1, NUSAP1, AZU1, PLCG2, SNRPG, ACSM3, VIM, ANAPC11, PNRC1, EZH2, NCF1, APLP2, NCAPD2, HLA-DQB1, DNMT1, HCST, SMC2, CDCA4, TMPO, CKS1B, SMC4, ASF1B, MYL12A, RANBP1, POLD3, S100A6, EMP3, MCM3, NRM, CDKN3, GRN, DTYMK, HIRIP3, RBBP7, CTSG, LYZ, BARD1, HELLS, BRCA1, SPC24, RPA3, ACTG1, HOMER3, ITGB3BP, PSMC3, NCAPG, ISG15, JUNB, KNL1, RAD51AP1, HLA-DRA, ANP32E, TYMS, S100A11, SMC3, SIVA1, H2AC12, STMN1, SH3BGRL3, APRT, MCM7, KIF11, PLD4, CENPF, MAD2L1, H2AZ1, KIF22, FANCI, MKI67, ACYP1, TUBA1B, IGLL1, CITED2, CLSPN, SRSF10, BUB1B, SRGN, SGO1, ATAD2, BIRC5, DEK, GGH, DNAJC9, UBE2T, SAT1, CTSS, LIG1, KIF20B, H1-2, ASPM, CCNA2, CFD, MND1, PRKDC, KIFC1, CENPH, SLC40A1, SNRPB, FDPS, TUBB4B, FCER1A
Column: 41467_2023_36969_MOESM9_ESM.xlsx-2-gene
Caption: treatment (n = 4 AML, 3–7 mice per condition, n = 96,931 cells) (Fig. **5**)  Supplementary Data 5

Genes (618): CIITA, ERCC1, ALOX5AP, CYLD, PREX1, EMP3, RPL24, CDKN2D, CTSV, PIP4K2A, DDX5, BLOC1S1, TMSB4X, ELANE, TRAPPC1, S100B, GSTP1, TRAF3IP3, EFHD2, APLP2, UNC93B1, DEGS1, JAK2, EMID1, GSN, CDK2AP2, EVI2A, DTX4, NXT2, MEF2A, ARPC1B, LMO4, POMP, EIF4G3, LY6E, B2M, RPS20, DRAP1, SLC8A1, GPATCH11, TYROBP, GPR183, RPL13A, SPINK2, SUMO3, ARHGDIB, KYNU, ITM2C, TNFSF10, RHOQ, TIFAB, GUK1, REL, LRRC75A, CD44, BAX, MGST1, CD84, TFDP2, TNNI2, GATA2, STK17B, ERG, SNN, CYTL1, TPT1, CDKN1C, CD36, RAP1A, STARD7, INKA1, GNAI2, FCER1G, CTSS, EVI2B, PLD4, DBI, LGALS2, LY86, MYB, MS4A7, CHMP2A, FOSB, HSP90AB1, SPN, PRR13, ITGB7, NME3, NICOL1, MYL6, ARPC2, GMDS, FAM107B, MPP1, RTN3, OTULINL, LGALS9, ZNF106, CALR, GCSAML, NREP, SH3BGRL3, ACY3, MPO, RPS23, ORAI1, RPL35A, YWHAZ, SMDT1, PTPRC, IKZF1, BLNK, FCGR1A, LYZ, RIPOR2, CYSLTR1, TIMP1, ZFP36, MDFIC, RPS6KA3, PPDPF, PGLS, ZYX, CAPZA1, HCK, RPS15A, GPSM3, ARL6IP5, GLUL, CALCOCO2, LGALS1, SPI1, SRP14, DPYSL2, CNPY3, MYCBP2, CX3CR1, NCF2, VSIR, IMPDH2, CRYBG3, AZU1, CYSTM1, MYOF, ACTB, AP1S2, SERPINB8, COX17, CACNA2D3, MOB1B, TPM3, ERP29, FTH1, TYMP, LILRB4, PTMS, DCK, GRB2, GNAS, CLU, RGS19, PALLD, TMA7, RPSA, ACSM3, SMAP2, RUFY3, RPS2, SAT1, GAS6, SELENOH, HLA-DQA1, GDI2, TSC22D3, HLX, C1orf162, IGSF6, YBX3, BANK1, RPLP0, ITGAX, CSF3R, NDUFAF3, ATP5IF1, CPA3, SP110, CYRIA, CTSZ, ITGB2, RBX1, HLA-DRA, RPS5, RPL32, LMO2, GYPC, TKT, BST2, UQCR10, FBL, CMTM6, OGFRL1, ALDH2, NFKB1, TPM4, NPM1, CYRIB, BTF3, RPS27A, RPL36A, PLAUR, PLXND1, IL13RA1, CAP1, IFNGR1, GRN, PCLAF, CD96, EAF2, SATB1, SOCS2, AKNA, HLA-DQB1, NAP1L1, OSBPL8, STON2, GUCY1A1, MDK, HHEX, SLC40A1, NCOA4, CD164, EIF1B, IGFBP7, WDFY2, FGL2, PRMT2, PAG1, CNN2, TLN1, MX1, PKN2, RUNX2, NPW, RAB11FIP1, MS4A6A, RUNX1, COL9A2, RPS18, HLA-DPA1, CD52, SOX4, VIM, SELENOP, ENPP2, EMB, MTPN, SERPINB6, RACK1, NUDT8, CPED1, AIF1, BRK1, UVRAG, ANXA5, CLIC1, LRRFIP1, AFF3, NFE2, CREG1, JUND, NAGK, MRPL33, SERF2, ARPC3, UBC, FMNL1, RNASE2, CXXC5, HOXA10, EIF3E, ACTR2, FXYD5, MCL1, LCP1, OST4, GNA15, AIP, FNDC3B, PSME2, IRF8, ATP6V0B, RPS6, FKBP1A, UBL5, KLF6, CAPZB, DHRS9, RPL18, TM7SF3, SLC39A3, CAT, PSMB9, QPRT, TRIM38, HDAC9, JAML, RPL10A, AK5, CDCA7, LAT2, RPL5, PTGER4, SAMHD1, ACAA1, AGXT, BASP1, LSP1, NUCB2, DDIT4, FLT3, ID2, CYBA, MLC1, AHR, H3-3B, STX7, PSIP1, FLNA, PDE7A, CLNK, FYB1, CTSH, ANKRD44, MYC, OSTF1, TMBIM6, ACTR3, TXNIP, PTAFR, PARVG, ELOVL5, CDC42, MSI2, CSK, RPL39, CA2, CAPG, ERBIN, UGCG, ANP32B, RPS21, RPS10, MYL12A, CAST, WAS, SH3KBP1, KCTD12, ID1, EEF1B2, TUBA1A, RAC2, NKG7, RPL18A, COMMD8, MRC1, S100A6, HVCN1, HNRNPA1, PFN1, GSTK1, GLIPR1, RHOG, S100A11, CSTA, RPS28, METRNL, NPR3, GSE1, KRT18, RPL31, SERPINB1, FOS, LAMTOR2, HMGA1, PLCG2, WDR1, FGD4, RPS3A, HCLS1, CFP, LACTB, KLF2, RPL14, CD63, LTC4S, LIMD2, SFT2D1, CST3, RB1, RPL7, RAB32, ANXA2, POU2F2, RGS1, S100A10, EID1, TASL, CHD3, PLEKHO1, GNB2, JUNB, MT-ND2, RNASET2, DOCK10, RHEX, TBC1D15, TRIM22, LAMTOR4, MPEG1, FKBP4, PRAM1, RFLNB, MARCHF1, CYTIP, SLC38A1, XBP1, WDR49, SMIM24, APAF1, TAF10, TMSB10, TALDO1, JUN, MSRB3, CLEC11A, RNASE3, TYMS, RPS14, ANGPT1, ARF5, RPL12, CAMLG, ZNF385A, SELL, NOP53, SKAP2, TSPOAP1, PABPC1, PPP1CA, EBPL, CCL5, SCIMP, HLA-DMA, OAZ1, SCPEP1, ITM2A, PLP2, RASSF4, S100A4, ATG3, RPL3, CTSG, ATP5F1E, CORO1A, SUCNR1, CD74, RPS4X, IQGAP1, TPP1, C12orf57, CALM2, VASP, CD180, ECHDC1, RETN, RNH1, DOK2, YWHAB, LYL1, HLA-DRB5, PDZD8, MT1E, CDT1, TSPO, ARID1B, TADA3, TENT5A, CCL23, PRTN3, PFDN2, COTL1, SYTL1, RPS7, ZNF22, PRSS57, ZNF217, SHTN1, IGLL1, RPLP1, JPT1, PSTPIP2, ZNF503, ENTPD1, CFL1, PTPRE, DAB2, RPS24, MYH9, GAPT, PKIB, ARHGAP30, MYL12B, SPINT2, IGFBP2, PDLIM2, LPXN, CDK6, MT2A, RPL10, PRELID1, NCF1, UCP2, PPM1G, EEF1A1, PGAM1, PYCARD, PSMB8, ADGRG1, ARPC5L, ACTG1, RPL13, ATP10A, PLPPR3, AHNAK, LMNA, RPS12, BID, SNX20, ARF3, CYBB, RPL21, DAPP1, CRIP1, CEBPA, HLA-DRB1, TGM5, SARAF, IREB2, ZNRF1, MZB1, ZFP36L2, SLC44A1, RPS8, RPS3, RNASE6, ADAM28, CDCA7L, GABARAPL2, C12orf75, RPL34, CD53, MEF2C, RPL9, RPS19, CCND2, MEF2D, AKR7A2, VOPP1, PDCD4, RPL22, LCP2, ARPC5, HOOK3, DBNL, ANAPC16, ARPC4, EEF2, CYTH4, BEX3, COX7A2, GLRX, TESC, CARHSP1, IL1B, CALM1, LST1, CFD, KIAA0930, HLA-DMB, BRI3BP, ATP6V0E1, MT1X, GAS7, LAPTM4B, RUNX3, EVL, ITGAL, PTPN6, CPXM1, HLA-DPB1, VMP1, CD4, RSL1D1, EGFL7, TMED10, ABI3, CCDC107, PTEN, UBE2A, MED13L, PAK1, SLC38A2, NFKBIA, SUB1, HCST, RPL26, IFI27L2, ARMH1
Column: 41467_2023_36969_MOESM9_ESM.xlsx-3-gene
Caption: treatment (n = 4 AML, 3–7 mice per condition, n = 96,931 cells) (Fig. **5**)  Supplementary Data 5

Genes (180): SMC1A, TYMS, GATA2, ALOX5AP, ALDH2, MCM2, S100A4, RNASEH2C, SLC40A1, PNISR, MCM3, ID2, CFD, FTH1, LGALS1, SIVA1, GINS2, USP1, RSRP1, CD53, LTB, DEK, NCF1, MNDA, LYN, FCER1G, TMEM106C, HLA-DRB1, RFLNB, LST1, ARL6IP5, PDLIM1, CD164, MCM4, MPO, TSPOAP1, NPW, SOX4, CD74, CSTA, PKM, DEFB1, GLIPR1, IRX3, TCF4, PHPT1, RIPOR2, ATAD2, MYL12A, DUT, PTPRC, GSN, IL1B, CHEK1, DDX5, HLA-DQB1, DHFR, HSPA5, E2F8, HMGB1, APLP2, RRM1, TUBA1A, PSTPIP2, MGST1, TMSB4X, ISG15, KLF6, PA2G4, BASP1, TK1, HELLS, RANBP1, S100A11, BTG2, TMSB10, UHRF1, SRGN, LTC4S, CAPG, PRSS57, TXNIP, MCM5, EIF1, MCM6, CST3, H3-3B, PCLAF, JUNB, IGLL1, LYST, DUSP6, SARAF, MCM7, TLN1, PLD4, IL18, PTMA, DTL, CLSPN, RNASE2, CLEC11A, ACTG1, IFI16, MYBL2, CENPU, NASP, HLA-DPA1, AZU1, CDCA7, CTSS, RETN, TUBA1B, CD37, HLA-DPB1, TSC22D1, LBR, UNG, FABP5, CTNNAL1, P4HB, RNASE3, PRTN3, SAT1, DENND10, FEN1, CTSH, NUDT1, DMXL2, MEF2C, GGH, SAMHD1, LSP1, UQCC2, IGFBP2, ELANE, RRM2, NUCB2, BRCA1, YPEL5, PRKDC, ANGPT1, C12orf75, SRSF5, PLPPR3, HLA-DMA, CENPM, SEPTIN6, CTSZ, TENT5A, CAT, CTSD, HLA-E, H4C3, TUBB, RAB32, STMN1, LIMS1, RPA3, CD52, FOS, ENO1, CST7, BEX1, UBC, DNMT1, H2AZ1, HLA-DRA, HMGB2, CALR, SH3BGRL3, JUND, ANP32E, CTSG, HLA-DRB5, FCER1A, PTPRE, CENPX, PCNA, HMGN2
Column: 41467_2023_36969_MOESM9_ESM.xlsx-4-gene
Caption: treatment (n = 4 AML, 3–7 mice per condition, n = 96,931 cells) (Fig. **5**)  Supplementary Data 5

Genes (354): STAM, S100Z, PSTPIP2, NCF1, HMGB2, CKAP5, CAPG, SLBP, MCM4, CORO1A, TNFRSF1A, CMAS, CLSPN, LIMS1, UROD, DAD1, RAP1B, IFI16, FOS, EVI2B, GLIPR1, MCM6, ALDH2, MPP1, ITGB2, CHEK1, TMEM106C, BRCA1, AQP3, PAK1, TUBA1B, DTYMK, SATB1, CD99, YARS1, DNMT1, ITGA2B, GFI1, DUSP23, IDH2, PLAC8, TOP2A, ID2, SLC2A5, HACD1, C1orf162, FHL2, H2AZ2, LITAF, CDKN3, IRX3, TESC, JUN, PDZD8, ORAI1, CDT1, CENPK, GAPT, TESPA1, LAPTM4B, MAD2L1, KLF6, CLEC11A, TSPOAP1, CFP, GFI1B, ARL6IP4, H3-3A, STOM, UBE2T, ARMH1, UQCRH, CENPU, MYBL2, PYCARD, HMGN1, CXCL2, RPL39, SPNS3, DRAP1, MARCKSL1, CKS1B, RNASE2, DUSP6, XRCC2, FTH1, PLD4, UBE2C, AHNAK, GALNT1, TUBB, HNRNPF, MYL4, AZU1, GATA1, IL2RG, PLCG2, RRN3, MKI67, KLF1, TRIM22, SSX2IP, LAT2, LGALS1, TPSAB1, CCL5, PRSS57, HCST, CD52, CSTA, HLA-B, PDCD4, CTSG, FEN1, SAXO6, ALDH1A1, SPINK2, MPO, STXBP5, HBD, SMC2, MYL12A, ATAD2, SOD1, ORC6, PTTG1, C12orf75, RPL37, SELL, ISOC1, EXD3, CTSD, TPM1, SLC38A1, NASP, PKIG, RAB27B, HPRT1, HMGB1, LAT, VSIR, FADS2, GLUL, C21orf58, B2M, TAFA2, TASL, PIK3CB, CYSLTR1, LYST, APBB1IP, PRTN3, HLA-DQB1, RRM2, RSU1, MT-ND6, GMNN, PRAM1, IGFBP2, BASP1, TK1, FAM107B, DHFR, GSPT1, HLA-A, BMP2K, NUCKS1, MBOAT2, ATP8B4, FLT3, PCLAF, NREP, S100A6, FCER1A, MPC2, HSPA1A, PRKAR2B, RPS26, MINPP1, CST3, TGFB1, DBI, PPIF, STAT5A, DEK, MPIG6B, RRM1, HLA-DPA1, MCM5, MMRN1, PIR, S100A11, TNFSF13B, HMGN2, ELANE, LSM4, MGAT4B, CTSS, ZMYND8, SCN9A, HLA-C, PLEK, LMO4, BLVRB, CKB, RFC4, ANXA1, LEPROT, EMB, GSN, FADS1, CSF3R, MCM3, HLA-DPB1, SRGN, TENT5A, HLA-DRB5, RGS18, PYGL, PHF6, LTBP1, KIT, CDK6, NPC2, MCM7, SOS1, CAPZA2, PNRC1, GINS2, HLA-DRA, CEBPA, SMIM1, TAGLN2, ANGPT1, AMD1, LSP1, CAVIN2, TYMS, RETN, RCSD1, RANBP1, ITM2C, PRDX2, EIF5A, ADGRE5, EIF2AK1, NT5C3A, TPI1, PSMG1, DTD1, FANCI, MGST1, ZFPM1, IFT25, ABCC4, CENPX, ASPM, ODC1, GRN, NLK, CLC, SLC40A1, ATP6V0A2, SORL1, ICAM3, CD44, CD63, HMMR, MSRB3, RHAG, SAMHD1, HELLS, DNAJC9, LCP1, ALYREF, BMX, GMPR, GADD45A, CFD, RNF130, DUT, CITED2, PTMA, H2AZ1, TUBB4B, TPP1, CYTL1, GSTP1, AP4S1, CAT, RUFY1, UBE2S, MAP3K5, CENPM, TMSB10, PTPRC, LRRFIP1, SOD2, LAIR1, PIM1, MZB1, TFR2, HSH2D, SMIM24, NOL4L, SCPEP1, HSP90AA1, SEPTIN11, SNX5, CD74, HNRNPAB, CENPF, SELP, STMN1, LAMTOR1, RNASET2, BCL11A, TYROBP, HMGA1, CST7, CNRIP1, YBX1, PCNA, CTSH, BRCA2, HEMGN, RPS29, SLC39A3, MACROH2A1, ALOX5AP, EVI2A, HLA-DRB1, GUCY1B1, ALCAM, IL1B, GNPTAB, CD84, PDLIM1, GYPC, DMXL2, AKAP19, GATA2, ESCO2, GP9, CD53, NUSAP1, APLP2, HLA-DMA, BST2, ANP32B, FBXO7, XBP1, PTPRE, TUBA1C
Column: 41467_2023_36969_MOESM9_ESM.xlsx-5-gene
Caption: treatment (n = 4 AML, 3–7 mice per condition, n = 96,931 cells) (Fig. **5**)  Supplementary Data 5

Genes (616): SMC2, BTG2, PRTN3, LSM4, CLSPN, PCLAF, ZNF44, CYTL1, ESCO2, ANAPC11, CDT1, ATP5MC1, TTC27, ANP32E, DNMT1, FOSB, BEX3, MZT2A, LTBP1, SLC27A6, IFITM2, PRDX3, TUBA1B, NDUFB2, MAD2L1, RPL34, CFD, TP53INP1, ATP5F1D, PTPRE, LAPTM5, CCT2, KIT, MIF, SELENOP, DEGS1, CKS2, DDB2, PYCARD, PARP14, RNF130, H2AC6, IER2, GATA2, LSM7, NDUFB8, RRM2, LMO4, UQCR10, NASP, LAT2, MYB, SUPT16H, H2AX, HNRNPAB, AOAH, CHCHD10, NUF2, DDX3X, ZFAND5, BASP1, MCM2, XBP1, PKM, NUSAP1, HIRIP3, PCNA, C12orf75, PHB1, HSPD1, HPRT1, PNRC1, DTL, ZNF609, PHF19, MCM7, ATP6V0A2, CASP3, EIF4A3, CDKN3, XRCC6, MCM5, FEN1, B3GALNT1, RNASE2, FOXC1, DNAJA1, UQCC2, FDPS, AAK1, PRKDC, SNRPB, PLD4, MYL12A, SMC1A, KIF20B, CYBRD1, HLA-DPA1, PSMA4, RFC2, CCNB2, TXN, DUSP1, VIM, PSMB6, WDR76, DUT, H3-3B, EPS15L1, SLBP, CNRIP1, TMPO, KIF15, USP1, HLA-E, HSP90AA1, ARPC2, AKR7A2, IGLL1, SPN, SLC40A1, NDUFB11, PARK7, SELENOH, PLCG2, CENPW, HLA-A, ATP5F1B, CEBPB, IDH2, FLT3, SMC4, DBI, DENND1B, SVIP, EMP3, TMEM106C, KLF1, DEK, POLR1F, DDX17, BCL11A, NDUFB10, RPS4Y1, CLEC11A, CFL1, MCM10, H2AZ1, BRI3BP, TET2, HMGB3, CCT3, HDGF, MCM3, PAK1, SNRNP25, MND1, LEPROT, CENPF, RUNX1, MCM4, EIF5A, IFI16, CDCA5, SAMHD1, FTO, NFE2, CKS1B, PHPT1, FCER1A, S100Z, FAM111A, H1-5, MYBL2, SMC3, NSA2, DHFR, TPSAB1, RGS10, SSRP1, CCNB1, SRSF7, STMP1, CKLF, ELF1, MRPL57, GALNT1, EPB41L2, PKD2, DCTPP1, ARL6IP1, POMP, E2F8, RHEX, H2BC15, HMGA1, PRIM1, PRDX4, SAT1, MRPL51, TSPOAP1, GSN, NUCB2, PGD, MSI2, ORC6, ATP5MC3, ANP32A, ASPM, UBE2S, HNRNPA3, CLEC12A, SLC38A1, C1QBP, PXMP2, COX6A1, XRCC2, ATAD2, BAZ2B, CHEK1, MARCKSL1, BST2, SMIM1, DIAPH3, UBE2C, ZBTB20, MAN1A1, TSLP, P2RX1, USP48, TUBB4B, MT-ND4L, IL1B, CTSZ, ST8SIA6, UBR4, SRSF5, NCAPG, KLHL24, BUB1B, CYC1, C19orf53, RGS18, ATP5IF1, CELF2, SERF2, SRSF3, HSPA8, SNRPG, NAP1L1, ACSM3, KNL1, NDUFV2, HOXA9, YPEL3, BMP2K, LSM5, RANBP1, GDF11, CREG1, RFLNB, CITED2, CACYBP, NUDT1, SLC38A2, UHRF1, PLEK, ZNF431, SNRPA1, ITGA2B, NPW, CCNI, PPM1G, TFDP1, ARID1B, EBP, TNFAIP8, BIN2, CTSH, PAXX, NUDC, PSMA3, IFT25, HNRNPD, CSF2RB, BTG1, CHAF1A, VAT1, CHST12, NOP56, HLA-DQB1, PDZD8, YPEL5, LMNB1, TMEM164, HLA-DPB1, MPO, VDAC1, PBXIP1, CHPT1, PSME1, AP2S1, FABP5, MGST2, METTL26, KIF11, SNU13, TAFA2, PPP1R15A, CENPH, BRCA1, PSMB3, SOX4, ENO1, HMGB1, TUFM, GNAQ, BRCA2, HNRNPF, ST3GAL4, PM20D2, TUBA1A, GINS2, DPP7, CTSG, IRF2BP2, CARHSP1, UQCRQ, CENPX, EGFL7, DTYMK, SCPEP1, DERL3, DHRS11, CBX5, EZH2, TBCA, HMGN2, ZWINT, NDUFS6, LIG1, FBXO7, NUCKS1, CA2, CCL5, GLIPR1, HELLS, SET, CTNNAL1, CD46, HMMR, AP4S1, IGFBP2, PTTG1, LAPTM4A, KPNA2, MAP3K1, TPX2, SLIRP, ATP5PF, KPNB1, CAMLG, GGCT, GSE1, CENPK, SUMO2, ITGA4, DLGAP5, RAC1, TIA1, CAPG, CST3, MKI67, STK26, MRPL18, STAR, PLAC8, RAN, CD63, HSD17B4, FOS, TRAF3IP3, CXCR4, PRELID1, RETN, GSTP1, TCF4, TPM4, SNRPF, PDE7A, HLA-DRA, CYCS, DDT, PSIP1, CCT5, GMDS, SPC25, PABPC1, ATP5F1A, BIRC5, PLD1, ANKRD28, CHCHD2, TPI1, NDRG1, PPP1R10, FAM117A, CD55, LSM3, CENPM, RPL26, CLU, COX7B, BANF1, DDX39A, HLA-DRB5, SNRPD1, PFN1, TXNIP, IMPDH2, FLNA, CD84, MGST1, SRSF2, CPA3, CCNA2, ITGB2, SNRPE, MGST3, SRGN, RBX1, CTSC, RBBP7, STOM, LIMD2, HNRNPR, RASGRP3, PSMC5, ATP1B3, ACAT2, UBE2T, GGH, ASRGL1, JUN, NLK, MEF2C, PLIN2, PPP1CA, HNRNPM, ALYREF, CD82, TOP2A, PIEZO2, AKR1A1, CCND2, PTGES3, TK1, PRDX1, SIVA1, ELANE, NDUFAB1, CENPU, NPC2, MZB1, MS4A3, CLK1, OSBPL3, ACTB, MT-ND2, PSMB8, GATA1, RNASET2, RFC4, RPS4X, ASF1B, KRT8, ZMYND8, ATAD5, MED13L, RAB37, SLC45A3, RRM1, SPINK2, MRPL11, CALM1, TAX1BP1, UGP2, MPP1, SOS2, SUMO3, UBE2N, POLR2I, AURKB, ARSD, C21orf58, HCST, CDKN1C, PTGDS, ANXA4, MZT2B, TASL, DSC2, TESPA1, ZFP36L2, PA2G4, ALDH2, ERH, COX5A, HOMER3, BACE2, NCOA4, MRPS26, ANP32B, ID2, B2M, MBOAT2, STXBP5, COX6C, PSMC3, PIK3CB, HNRNPA2B1, ZKSCAN1, LY6E, EIF1B, CDCA7, FRY, H2BC21, CENPE, SGO1, GAPDH, NUCLEOLIN, SQSTM1, GPX4, TNFSF13B, STMN1, PSME2, VDAC3, CDK1, TUBB, ABCC1, HINT1, SERBP1, HMGB2, RFC1, RSRP1, HLA-DRB1, PRDX6, LDHA, GTSE1, STAM, FTL, PPIA, SNRPD3, LSP1, RAD51AP1, PPA1, CSTA, SLC25A5, PRAM1, ATP5MF, CDCA7L, COX8A, MIDN, PSMB1, PDCD4, MXD4, YWHAH, DDX5, CORO1A, NDUFA12, ITM2C, TFR2, H4C3, SLC25A3, SRSF10, MCM6, RPA3, PEBP1, ANTXR2, ZEB2, LPCAT2, H1-4, CD44, PSMA7, UNG, CLEC2B, BLOC1S1, GLUL, S100A6, ATG3, SPCS1, PSMB2, CD74, CLC, HSPE1, PAICS, PGAM1, MRPS34, NME1, RPS27L, LYL1, HLA-DMA, MSH6, AZU1, FCER1G, GMNN, SRM, YBX1, LTC4S, FANCI, RNASE3, TYMS, SRP14, SIRAL2, ANGPT2, AIF1
Column: 41467_2023_36969_MOESM9_ESM.xlsx-6-gene
Caption: treatment (n = 4 AML, 3–7 mice per condition, n = 96,931 cells) (Fig. **5**)  Supplementary Data 5

Genes (460): RRM1, COXFA4, SELENOW, CLEC11A, IFT25, RPL9, ARPC2, SET, PARP1, PNN, PLD4, UCP2, ACAT2, PRKAR2B, EIF5A, HLA-DRA, SRGN, RFLNB, MYBL2, RANBP1, PPP1R14B, VPS29, CENPE, CENPX, FKBP3, CXXC5, LMNB1, TMEM106C, AAK1, HLA-DPA1, MEF2C, UBE2D2, RPL36, TAGLN2, SRSF3, XRCC2, VAT1, SLBP, ERH, CEBPE, CSF3R, MGST1, UNG, CD52, IFITM2, AKR7A2, RPL31, HNRNPM, CCNB1, COX6A1, H2AC20, FDPS, NCF4, UBC, PSTPIP2, EXOSC8, XRCC5, FTL, YBX1, BTG1, CENPF, ERP29, SPINT2, ORC6, DTYMK, H2AZ2, HPRT1, PXMP2, CACYBP, DDX39A, PSMB8, TK1, CFD, NME1, ESCO2, LYN, CTSG, NUF2, HSP90AA1, CD74, RPA2, PDLIM1, IQGAP1, YWHAH, S100A11, HNRNPAB, LIMS1, HLA-DRB5, CITED2, FADS1, YWHAE, PRDX4, MPO, RBX1, H1-4, UBE2T, MRPL18, S100A6, RPS12, SMC3, IL1B, STMN1, DERL3, NUDC, ZWINT, IQGAP2, H1-2, PSME2, CLIC1, BIRC5, TSPOAP1, ACSM3, DUT, PPIA, LSM5, MKI67, RRM2, CFL1, SH3BGRL3, PPM1G, H3-3A, PABPC1, RNASE3, MSH6, IGLL1, TOP1, PPDPF, YWHAQ, ITM2C, DDB2, MT-ND4L, IFI16, NUSAP1, TOP2A, ETS2, SUMO2, SLC75A1, RFC2, HMMR, PSMD8, NFKBIA, PTPRC, DHFR, MND1, EZH2, RPL21, SRSF10, TMSB4X, P4HB, CENPH, CHAF1A, ACTB, LENG8, BRCA2, HNRNPA2B1, CTSD, CSTA, HMGB2, LY6E, DNAJC9, MAD2L1, PSMB9, HNRNPA3, RPL23, HIRIP3, DTL, RAB32, ALOX5AP, RETN, PRKDC, MFSD1, SMC1A, MNDA, MYL6, ATP5MC3, IER5, PRAM1, PARP14, MAGOH, ITGB2, UBE2C, GUCY1A1, FANCI, B4GALT5, RPL34, RPS27L, RNASE2, ANAPC11, TPI1, HMGN1, USP1, TLN1, MCM10, MYL12A, EDEM3, HP1BP3, DNAJC8, KNL1, IRX3, SRSF7, SNRNP25, FTH1, CDCA7, TPX2, RPS20, CDT1, TUBA1A, ATAD2, PCNA, C12orf75, RAD51AP1, MANF, LST1, RPL37, CLEC12A, RPL37A, COX8A, PYGL, ANP32B, SELENOP, SAMHD1, CENPM, TPR, PFN1, PSME1, RFC4, RPL12, GSTP1, SOD1, ALKBH7, ARPC5, GATA2, RIPOR2, MARCKSL1, FCER1A, POMP, LSM4, MT-ND6, CASP8AP2, CST7, RPL7, UBE2S, PRTN3, CCT3, ISG15, LCP1, CKB, PAXX, CD99, BAX, SUMO1, SPINK2, ELANE, PTMA, GGH, H4C3, RAB27A, RPS29, GTSE1, NUDT1, H2AZ1, CCNB2, SVIP, AURKB, LTB, DBI, KIF20B, B2M, RPL13, DRAP1, MCM3, DENND10, PSMC3, S100A4, PARK7, CCNA2, HLA-DQB1, KIF11, RNASEH2C, PTTG1, MCM5, TENT5A, LDHA, PRDX1, TUBB4B, ADRB2, HNRNPR, HLA-DRB1, CHCHD2, LYST, TKT, UHRF1, HMGN2, GSN, SRP9, MPC2, FUT4, RPL38, SRSF2, PRIM1, NUCKS1, SLC25A5, CENPU, EGFL7, HCST, CKS1B, FABP5, DNMT1, RPS26, GINS2, SLC38A1, CLSPN, PLP2, SRP14, TYMS, ACTN1, LYZ, RAP1B, AZU1, SUB1, RPS17, SEPTIN7, RPA3, CDKN3, MACROH2A1, PRELID1, NUCLEOLIN, GNAS, RFC1, MCM2, PAICS, LSP1, RPL28, IDH2, FUS, MT-ND2, SARAF, MYL12B, ATAD5, SNRPG, PNRC1, HSPH1, CHEK1, CAT, BRCA1, HMGB1, PLPPR3, TUBA1B, P2RY8, TMPO, HLA-DMA, DDX46, RPL39, ANGPT1, CD53, AP5B1, NASP, CARHSP1, SIVA1, EBP, TUBA1C, HOMER3, SNRPD1, FAM111A, ERLIN1, PRSS57, C3AR1, DNAJA1, HMGB3, RAB27B, TUBB, CALM1, ID2, CAPG, DLGAP5, CTSZ, FNDC3B, LSM3, C21orf58, HLA-B, CBX5, KPNA2, KIF15, SRRM1, DMXL2, ATP8B4, GMNN, GLIPR1, SERPINB1, ARPC3, OGFRL1, NCF1, HSPE1, RPL35A, UBE2I, ALYREF, TCF4, CCND3, CENPW, H1-5, SGO1, CAP1, SMC4, PLAC8, MCM4, CORO1A, PGD, SMC2, MCM7, TPM4, DEK, TMSB10, BAZ1B, CKS2, DCTPP1, LIG1, IRF2BP2, CDK1, SNRPA1, FEN1, PCLAF, SLC2A5, ASPM, HELLS, FCER1G, MT-ND1, H2AX, MT-ND3, E2F8, NCAPG, CD164, PTGES3, MYB, SPCS2, JPT1, RPS8, SUCNR1, CALM2, LGALS1, RPS11, APLP2, CKAP2, PAK1, HLA-DPB1, CITED4, PSIP1, SNRPB, CKLF, HNRNPF, IRF1, CDCA5, RAN, ASF1B, SNRPD3, ITM2A, CENPK, MCM6, DEFB1, DCK, RPS28
Column: 41467_2023_36969_MOESM9_ESM.xlsx-7-gene
Caption: treatment (n = 4 AML, 3–7 mice per condition, n = 96,931 cells) (Fig. **5**)  Supplementary Data 5

Genes (159): DDX39A, ATP5MC3, SRSF2, TMEM106C, TOP1, CST3, TUBA1A, RRM2, HDGF, CCNB2, HNRNPDL, PNISR, GRN, IGFBP2, IGLL1, POLR2A, NUCLEOLIN, MZT2B, HSP90AB1, PCNA, FCER1G, SYNCRIP, PSME2, AHSA1, EMP3, LSM5, HNRNPA1, ARL6IP1, JUND, LTC4S, S100A11, ANP32E, RNASEH2C, OAZ1, LIMD2, EIF5A, MYC, UTRN, HSP90B1, PRDX1, GTF3A, ALOX5AP, PTPRE, LBR, ENO1, EIF5, FOSB, MPO, PTGES3, HCST, LSM7, JUN, CDK1, TXNDC12, LDHA, ANP32B, MAZ, NME1, RAD21, PNRC1, MYCBP2, MGST1, KLF6, PAIP2, CA2, HNRNPM, CCT5, NCF1, HSPD1, TYROBP, SAMHD1, GLIPR1, ZBTB20, ILF2, JUNB, SLIRP, CLEC11A, DDX21, FAM111A, SNRPB, UCP2, PLCG2, SLC40A1, S100A4, SNRPF, XRCC6, CENPF, SSB, HMGN1, PSMB6, PLD4, SET, ETS2, BASP1, HSP90AA1, NUCKS1, DDX17, ZFP36L2, CCNB1, POLE3, HMGN2, DUT, MRFAP1, HSPE1, LENG8, ACSM3, SAT1, LST1, HLA-DPA1, PTTG1, MYL12A, DUSP1, PSTPIP2, HNRNPR, PPP1R14B, RAN, H2AZ1, YWHAE, TK1, FCER1A, CSF3R, CDC20, CD52, EIF1AX, CALR, NASP, UBE2C, SFPQ, ARGLU1, FOS, FABP5, ALDH2, NOP58, C21orf58, S100A6, HSPH1, PSMA4, ID2, ADI1, HMGB2, NDUFC1, SELL, HLA-DQB1, HMGB3, HNRNPA2B1, LTB, PPA1, ODC1, NUCB2, BIRC5, HMGB1, SH3BGRL3, EBNA1BP2, DEK, TXNIP, AHNAK, C1orf162, SKP1, PSMA7
Column: 41467_2023_36969_MOESM9_ESM.xlsx-8-gene
Caption: treatment (n = 4 AML, 3–7 mice per condition, n = 96,931 cells) (Fig. **5**)  Supplementary Data 5

Genes (298): BANF1, MARCKSL1, NUP214, PCNA, CKAP2, TYROBP, CKAP5, KIF15, SPC25, KMT5A, AURKB, SMC4, PRKAR2B, PLEK, UBE2S, TTK, HDGF, HNRNPA2B1, JPT1, HP1BP3, UBE2C, HCST, NEURL1B, JUNB, TUBB, CDC25B, ANKRD28, ANP32E, FTH1, CCNB2, HMGB3, CA2, FOS, KIF20B, CCDC18, BUB3, HMGN2, CCDC88A, MT-ND4L, FCER1G, GLIPR1, GSTP1, VDAC3, ARL6IP1, DCXR, CCNF, DBF4, UBB, BRD8, TROAP, GTSE1, CDKN3, SELL, MGST1, STMN1, DDX39A, HLA-DQB1, FBXO5, ANLN, ARHGAP11A, NCF1, GGH, KNL1, FOXM1, SPDL1, PLCG2, LRRFIP1, CKS1B, ASPM, CCNB1, ATP5F1E, KIF18A, TMEM71, HELLS, DLGAP5, EMC9, MIS18BP1, BUB1, S100A4, WSB1, NUCB2, NICOL1, TMBIM4, CLEC2B, CALM3, AURKA, BIRC5, HSPA1A, KIF14, NUSAP1, PARPBP, NCAPD2, IGLL1, LDHA, CLEC11A, PLK1, RCCD1, H2AZ1, HMGB1, PRC1, SH3BGRL3, LBR, CDK1, KIF23, ARHGEF39, CST3, PTTG1, SPTBN1, CD52, S100A11, TBL1XR1, FOSB, HSP90B1, PIF1, CTSH, CALM2, CDCA3, DNAJA1, HSPA1B, NCAPG, H2AX, GINS2, PHF19, SERPINB6, TIPE1, STIP1, ECT2, PRELID1, NEK2, SRSF3, CIP2A, HMMR, DEK, CCT5, RAD21, CDCA8, RPL12, DIAPH3, H3C2, CENPF, UBE2F, SGO2, SUN2, NDC80, MKI67, UBALD2, CENPN, KIF20A, KIF11, MT-ND3, SFPQ, MCM5, BASP1, FKBP4, HNRNPA3, FDFT1, CENPE, S100A6, KIF2C, H1-5, CENPA, CFD, ANP32A, HMGN3, KNSTRN, DCAF7, ODF2, KIFC1, CDCA2, RAN, HLA-DRA, BUB1B, CDC25C, SAPCD2, XPO1, KDM5B, CEP55, GAS2L3, TXNIP, DTYMK, LTC4S, HMGB2, RACGAP1, PLD4, HLA-DPB1, RBMX, CCNA2, CENPW, TPX2, CHORDC1, SMC2, SCLT1, TUBB4B, ALOX5AP, ID1, HSPA8, CEP70, NUF2, MZT1, ANXA1, H2AZ2, LMNB1, WEE1, SAMHD1, PTGES3, INCENP, CDK5RAP2, APOLD1, TMPO, KIF22, SAT1, MAD2L1, SLBP, NUCKS1, FXR1, TTF2, DCP2, PRDX2, CKAP2L, MRPL51, MZT2B, NCAPH, G2E3, CEP350, MSRB3, SGO1, PKP4, PSRC1, TXNDC12, HJURP, GRN, SKA2, DNAJB1, PLIN3, H4C3, ARID1B, RPS26, RPL34, EMP3, ALDH2, CDC20, TACC3, PLIN2, SACK1D, IER2, KIF18B, SRGN, CDKN1B, UNG, PTPRE, PRR11, ATP6V1F, HSP90AA1, LSM4, TMSB10, JUN, LST1, FCER1A, AHNAK, HSPH1, FTL, MCM6, ID2, TIMP1, RUVBL2, TPRKB, TOP2A, RNASEH2C, ANP32B, KPNA2, HOMER3, LSM5, MCM4, SPAG5, GPSM2, CIT, DCTN3, CD74, PSTPIP2, CENPM, MXD3, CD53, TUBA1B, BORA, ILF2, LTB, DEPDC1, GLRX5, TUBA1C, CBX5, RANGAP1, DEPDC1B, DYNLL1, HLA-DRB1, NDE1, KIF4A, CKS2, C21orf58
Column: 41467_2023_36969_MOESM9_ESM.xlsx-9-gene
Caption: treatment (n = 4 AML, 3–7 mice per condition, n = 96,931 cells) (Fig. **5**)  Supplementary Data 5

Paper: PMC9995364 (part 1 of 6)
